Paper: PMC10362584
Source: Rummagene, which extracts columns of genes from supplementary tables. Genes are given as human symbols even where the study used another organism, and not in the table's order.

Column: 40001_2023_1221_MOESM6_ESM.xlsx-Sheet1-probe
Caption: top 200 genes were regarded as up-regulated biomarkers of each cuproptosis subtype (Additional file **6**)  Additional file 6: Table S5. The top 200 of up-regulated biomarkers of each cuproptosis subtype
Genes (436): TGM2, FMO1, MMUT, SELENOP, RCAN2, PDZD8, CHKB, GAREM1, ENAM, CCN5, SLC40A1, SPX, CD247, KRTCAP3, SAA2, CD8B, CD40, CAV1, NCOR2, CD70, DPP4, PIGR, VIL1, C1orf210, SIRPG, TSPYL1, EVC, MT1G, OGDHL, IL2RB, IGFBP1, CTSW, TMEM252, SPINK1, SGPP2, PPP1R14D, SUCLA2, FKBP10, PLPP3, MXD3, MT-CO1, ANGPTL4, GZMK, EHHADH, TMEM130, CMTM4, WDR72, PLS1, TMEM38B, PRF1, DUSP2, ACE2, FABP5, SIT1, TOX, PKHD1, LGR4, PATJ, TMEM245, PCCA, ANGPTL2, HLA-DPA1, MGST1, STK32B, LOXL2, SC5D, SULT1C4, NKG7, C1QA, HSD17B3, SYCE1L, CYP4A11, ADA, SLC3A1, MELTF, TYMP, NTM, SLC4A4, HOOK1, HLA-DRA, RRAGD, KRT5, SNX30, CFD, ARL6IP4, SLC27A2, COL5A1, SEZ6L2, HMGCS2, ANKRD33B, KDR, PTAR1, COBL, LRRC19, CAVIN2, PPARGC1A, CXCR4, USP34, TPSG1, PCDHB6, ACAT1, IGLL5, APOBEC3C, CFH, MT1X, CD8A, SLC16A12, SFN, PAXX, CDKN2A, SOCS1, UGT2A3, CNOT1, NDUFA3, NR3C2, HSF4, CXCL5, SOSTDC1, CCNG1, RARRES2, PAQR5, ASAH1, ABHD2, LGI4, EDNRB, RAMP1, MT1A, GBP5, CDS1, CD3G, RAB11FIP1, TMEM171, ATP8B3, MYO5B, EPB41L5, SLC5A8, JSRP1, MT-ND4, OSMR, INHBB, ACKR3, MYC, MT1F, WLS, MMP9, CP, IZUMO4, PLAUR, ZNF106, SOX6, IL2RG, TBC1D14, CNFN, IFITM1, CHST1, COL6A2, C3, HLA-DQB1, ACADSB, IGFBP3, KRT19, PROCR, C11orf86, CD3E, NNT, ERMP1, AMOT, CGREF1, SERPINE1, LSP1, LRP2, PEG10, COL3A1, IDH3A, MRC2, GADD45GIP1, HAPLN3, OXCT1, DCDC2, VCAN, DSG2, SPOCK1, SLC22A6, PDCD1, COL1A2, VIM, MMP1, ADAMTSL4, CCL4, SLC6A19, PRR15L, SPIRE1, OLFML3, ICAM1, PYCR1, PCOLCE2, TFF1, CD69, SERPINA1, SLC10A2, PTHLH, FCGR3A, ARL4C, HP, ACSL1, ACO2, SMIM3, APOOL, F2R, CST7, CAT, PCSK6, DMGDH, GOLGA8B, HRH2, PGF, HLA-DQA1, OR2I1, BASP1, C1QB, FREM2, TGFBI, ALDH1L1, MEGF9, CXCL9, HAUS7, NKAIN4, H2BC12, PGGHG, CXCL11, NCR3LG1, COL1A1, PAH, PLPPR5, DDC, ENPP5, CDHR1, ABCC4, LRBA, C1QL4, SCD5, MRPL41, CYP7B1, PPP1R1A, EPB41L4A, HILPDA, IQGAP2, IL17RD, HAO2, FABP7, RAC2, C4B, SLPI, FGA, UCHL1, MRC1, UCN, C19orf33, PLEKHA7, PRKAA2, CTXN1, HLA-DPB1, ITGA6, MT-ND4L, NCOA7, NPR3, PAIP2B, PHYHIPL, SLCO4C1, ATP6V1A, C8G, GZMA, FLRT3, KCNJ15, CXCL10, SYNPO, CD79A, COL4A4, CTHRC1, IRF6, ITPKA, GBA3, SORL1, SRGN, PPDPFL, SLC22A2, TOM1L1, COL23A1, AIF1L, RDX, SPRING1, MT-CO2, ITGA5, LIFR, TNFSF14, CA9, ZNF770, MFSD2A, FGG, CCER2, F2, ENPP4, PDZK1, STX17, NCOA4, BHLHE41, CLCN5, G6PC1, PABPC1L, ATP11A, HSPA4L, FGB, AIM2, AXL, SAA2-SAA4, CD2, SPHK1, HLA-DRB1, MAP7, RAB3IP, SEMA7A, TNFRSF9, MT-ND2, IDO1, GULP1, SAA1, MYEOV, PIK3C2A, MT-ATP6, ALDH6A1, OLFML2B, ELOVL7, CCR5, ANK3, KISS1R, PCSK1N, HIPK2, AKR1B10, EGLN3, TRIM54, KL, DENND4C, IMPA2, SOWAHB, GHR, NPEPL1, NUPR1, MMRN1, CUBN, SLC13A1, LBP, TMEM72, ALDOB, C4A, MT-CO3, CD27, C1S, RGS1, ACSS3, TNFAIP6, MGAM, PDK4, CRABP2, SAPCD1, ENPP3, GATM, SLC22A12, PRIMA1, CLIC5, PCK1, ROMO1, CXCR3, SMIM22, MT-ND1, PANK1, MT-CYB, ZNF385B, C1QTNF12, ARHGAP42, SNAP25, PNCK, NNMT, CALHM6, KIF21A, PTPN3, CHST15, CORO1A, MT-ND3, FOXC2, ANGPTL8, CLMB, CPE, PI3, LCK, FNIP2, TOX3, ALDH8A1, TMEM174, DDIT4L, COL6A3, LOX, SLC2A3, SLC47A1, C1R, DSP, PBX1, TRIM2, AFF4, MT-ATP8, ACADM, BKGD, CPNE7, IRX3, NECTIN3, TNC, PMP22, TMEM45A, APOC3, GPAT3, MZB1, DPYSL3, PALS1, GTF2I, PTPRN, CYFIP2, NPTX2, CYS1, TIMP3, FRMD3, HSPB1, CD3D, FXYD3, SLC16A9, C1QC, LIN7A, ESRRG

Column: 40001_2023_1221_MOESM7_ESM.xlsx-Sheet1-ACADM
Caption: of the three cuproptosis subtypes, 95 cuproptosis-related genes were determined (Fig. 6A; Additional file **7**)  Additional file 7: Table S6. The list of 95 cuproptosis-related genes
Genes (91): COL4A4, TBC1D14, PBX1, HAO2, NR3C2, SLC16A12, ELOVL7, OGDHL, DSG2, SOWAHB, PAQR5, ACSL1, ALDH1L1, SLC6A19, ZNF385B, SCD5, CLCN5, FREM2, ACSS3, OXCT1, KIF21A, AIF1L, GAREM1, NCR3LG1, SLC22A12, WDR72, HOOK1, NNT, PKHD1, SLC13A1, ANK3, CDS1, ACADSB, SPX, ATP6V1A, LRP2, PRKAA2, MYL3, PCCA, SULT1C4, FLRT3, LRRC19, TOX3, TMEM171, FNIP2, TMEM72, ENAM, SLPI, CYP4A11, SOX6, OCLN, PLS1, C1orf210, PANK1, TMEM174, PTPN3, LIN7A, ALDH6A1, PEG10, DSP, TMEM252, ACE2, ABCC4, SORL1, SLC27A2, CMTM4, NCOA7, RNF152, CLIC5, MYO5B, LBP, SAA1, KL, CYFIP2, PAIP2B, HRH2, NPR3, MAP7, ENPP5, PCK1, RRAGD, SLC10A2, HMGCS2, DDIT4L, COBL, SLC5A8, ESRRG, PPARGC1A, VIL1, ACAT1, GPAT3

Column: 40001_2023_1221_MOESM4_ESM.xlsx-Sheet1-Gene
Caption: and DNA methylation of 75 immunomodulators was observed across distinct cuproptosis subtypes (Additional file **4**)  Additional file 4: Table S3. The list of 75 immunomodulators
Genes (75): CTLA4, CXCL9, IFNG, IFNA2, HLA-DRB5, CD274, TLR4, TNFRSF14, MICA, TNFRSF4, SELP, VSIR, VEGFB, BTLA, ICAM1, HLA-DQA1, IL12A, ARG1, IFNA1, TNFRSF9, MICB, CD40LG, HLA-A, IL1A, HMGB1, CD28, GZMA, HLA-DQB1, PRF1, IL2RA, IL13, IL2, ADORA2A, HLA-C, HLA-DRA, ICOS, TNFSF9, LAG3, HLA-DPB1, TGFB1, VTCN1, ENTPD1, CX3CL1, IDO1, KIR2DL1, KIR2DL3, TNF, CXCL10, TNFRSF18, CD80, BTN3A2, CD40, HLA-B, VEGFA, SLAMF7, IL10, CD27, HAVCR2, TNFSF4, CD70, TIGIT, PDCD1LG2, CCL5, BTN3A1, PDCD1, IL4, HLA-DQA2, EDNRB, IL1B, HLA-DQB2, ICOSLG, HLA-DPA1, CD276, HLA-DRB1, ITGB2

Column: 40001_2023_1221_MOESM3_ESM.xlsx-Sheet1-Symbol
Caption: stromal components (fibroblasts and endothelial cells) based on the known marker genes (Additional file **3**)  Additional file 3: Table S2. The marker genes of 22 tumor-infiltrating immune cell types and two stromal components
Genes (345): INKA2, WNT7A, CREB5, IL17A, MAP3K13, IFNG, COL8A2, GREM1, H2AC8, TEP1, NPAS1, CXCL3, CD8A, DCSTAMP, COL6A1, DCN, CCL23, BIRC3, MMP9, CYP27B1, IL3, CCL18, MARCO, FPR1, TRAF4, MEP1A, RIPOR2, CXCL13, CSF3R, MXD1, CD1E, IL12B, ARRB1, SCN9A, PMCH, P2RY13, EAF2, ZBTB10, VEPH1, MMP12, UGT2B17, CD68, ADRB2, CCL20, SPAG4, CXCR1, CLEC4A, EBI3, PDE6C, CD40, FCN1, CRISP3, CEACAM3, C3AR1, MAK, RASGRP3, TEK, CCR10, CR2, CD70, KLRF1, RGS1, EPN2, CD22, APOL6, FCGR3B, TGM5, MAP4K2, AQP9, RRP12, P2RY2, CFP, RNASE6, NTRK1, NFE2, IL4, ADGRE1, SLC2A6, HSPA6, TNFRSF10C, MAP4K1, TNIP3, PDCD1LG2, CLEC14A, SSX1, DHRS11, NTN3, HOXA1, CCL17, CD8B, S1PR5, KLRC3, GPC4, CD7, HHIP, ETV3, NOX3, MANEA, BMX, IL5, PDK1, NPIPB15, CDHR1, ESAM, GIPR, CDH5, KIRREL1, CHI3L1, HECW2, LAIR2, ABCB9, ZNF135, ASGR1, CTSW, SIT1, NIPSNAP3B, SKA1, CSF1, TIE1, PPBP, ALOX15, DEPDC5, IL5RA, ORC1, CD4, GFI1, CEMP1, CTLA4, APOL3, SLAMF1, SKAP1, CD1D, PGF, NAALADL1, CXCL11, ZNF165, GPR183, CD33, PPFIBP1, MGAM, CDA, BRAF, VWF, ST6GALNAC4, GPR18, GZMA, FAM174B, DACH1, BMP6, ZNF286A, CLIC2, ANKRD55, UBASH3A, CXCR5, MMRN2, SMPD3, HHEX, TSHR, PTPRB, ADGRG3, ABCB4, PEAR1, HRH1, REPS2, CRYBB1, SP140, ARVCF, IRAG2, PKD2L2, NPL, PDCD1, PALMD, CHI3L2, DENND5B, CAVIN2, FRMD4A, CCL1, UPK3A, CDK6, REN, DAPK2, RRP9, PLA2G7, PAMR1, PASK, IL1B, GALR1, PLXNA2, PAX7, ADGRL4, FPR2, DSC1, FBXL8, C5AR1, ZNF263, FOXP3, ADAMDEC1, PLA1A, SIGLEC1, EDN1, GAL3ST4, ST8SIA1, MEFV, SLC12A1, CRTAM, MMRN1, CCL19, IL7, MS4A2, BCL7A, HIC1, COL1A1, EPHA1, CYP27A1, RYR1, SEC31B, NOD2, SHANK3, ACVRL1, TAGLN, OSM, MMP25, ICOS, CDC25A, FRMD8, ZNF442, TNFAIP6, ICA1, MAN1A1, GADD45B, DEFA4, APLN, AZU1, SMPDL3B, FAM124B, CCL22, ZNF222, MACF1, RPL10L, TREM1, FLT3LG, CCND2, CXCR2, KCNG2, KIR2DL4, CCL14, ARHGAP22, HTR2B, ADGRE3, CXCL9, TCL1A, CD1A, CXCL10, GPR65, CXCL5, CD86, WNT5B, PGGHG, TNFSF14, MZB1, CD72, KLHL22, COL6A2, ROBO4, CDH12, SAMSN1, TYR, PGLYRP1, KIR2DL1, BTNL8, HAL, BACH2, TTC38, CCL8, ACHE, RENBP, CCR3, EFNA5, SLC7A10, STEAP4, AMPD1, IL9, MAST1, ESM1, RNASE2, TREML2, SOCS1, EPB41, ADAMTS3, MS4A6A, BLK, MYCT1, DIPK2B, LEF1, ZAP70, ZNF324, NME8, ASGR2, KIR3DL2, HESX1, TRPM6, ANGPT4, P2RY14, BHLHE41, LILRA4, NCR3, TREM2, CHST7, NR4A3, BCL6B, P2RY10, TLR7, SHE, RCAN3, CD1B, GZMK, ETS1, BCL2A1, LST1, C1orf54, VNN2, KIR2DS4, FFAR2, TOP6BL, CCR2, CD5, EMCN, TRIB2, IL26, IL12RB2, BARX2, KDR, ADAM28, MNDA, IL21, PLCH2, COL3A1, CD1C, FZD3, MROH7, TNFRSF17, TEC, CLC, IL4R, BEND5

Column: 40001_2023_1221_MOESM3_ESM.xlsx-Sheet1-ENSG
Genes (338): PLXNA2, LST1, KIR2DS4, ST8SIA1, NTRK1, LAIR2, COL6A1, ICA1, FZD3, TREML2, HHEX, CDHR1, CCR10, NPL, PDCD1LG2, BHLHE41, NOX3, ADAM28, BCL2A1, ARHGAP22, BTNL8, PDE6C, CHST7, OSM, BEND5, MROH7, CXCL3, ETV3, CSF1, CXCR5, REN, IRAG2, GZMA, IL21, ADGRE3, HHIP, ETS1, UPK3A, SOCS1, COL3A1, CXCL11, SLAMF1, MS4A6A, MXD1, ESM1, TEC, ABCB4, BRAF, CR2, IFNG, CDA, SCN9A, DEFA4, FPR2, IL9, PGLYRP1, ZNF165, PGF, INKA2, SSX1, RENBP, TNFAIP6, DEPDC5, DSC1, NR4A3, GAL3ST4, CDH5, MAST1, CRYBB1, IL17A, RIPOR2, ACHE, KCNG2, CEACAM3, ZNF324, ADGRE1, AMPD1, CYP27A1, LILRA4, MAP4K2, ROBO4, ZNF263, PTPRB, CLIC2, CD70, RNASE2, UGT2B17, C5AR1, IL1B, STEAP4, PGGHG, KLHL22, RCAN3, MACF1, COL1A1, KDR, UBASH3A, BARX2, MMP9, FFAR2, BMP6, BCL6B, TOP6BL, ASGR1, REPS2, CD40, PDCD1, PPFIBP1, CD86, CSF3R, PLA2G7, IL12RB2, CD4, PPBP, FRMD8, PASK, RASGRP3, CD1B, EMCN, FBXL8, ACVRL1, EPN2, GIPR, CFP, SLC2A6, IL26, HESX1, CYP27B1, CDC25A, TNFRSF10C, CD1D, GFI1, PAX7, MEP1A, CDH12, ICOS, EFNA5, DCSTAMP, CRISP3, BIRC3, PLA1A, COL6A2, CXCL10, IL4, SAMSN1, CXCR1, HOXA1, CXCR2, ARVCF, ADGRL4, ESAM, EAF2, CXCL13, CCL22, SEC31B, TSHR, NME8, TRPM6, DENND5B, FAM124B, ZNF442, DCN, TTC38, ADAMDEC1, PALMD, VNN2, VEPH1, ASGR2, EBI3, MNDA, TNFRSF17, P2RY13, MS4A2, CD8A, TREM1, MZB1, SPAG4, CRTAM, IL5, IL4R, TEP1, SIT1, KIR2DL4, HTR2B, PEAR1, CHI3L2, CTSW, C3AR1, GPR18, MMP25, KIR3DL2, FRMD4A, FCN1, PKD2L2, DAPK2, CD7, ANGPT4, RNASE6, IL5RA, BLK, GREM1, TGM5, SKA1, KIRREL1, WNT5B, CLEC4A, RRP9, GZMK, CD72, MAK, PAMR1, MYCT1, NTN3, TLR7, MANEA, FCGR3B, CXCL9, HRH1, NFE2, FOXP3, BCL7A, FAM174B, EPHA1, NIPSNAP3B, HECW2, LEF1, CLC, CHI3L1, MGAM, TREM2, SLC12A1, GADD45B, SLC7A10, S1PR5, CCL20, NPIPB15, C1orf54, COL8A2, SMPD3, CD1E, CCL19, WNT7A, P2RY10, ADAMTS3, MMRN2, NCR3, CEMP1, APLN, TYR, FPR1, CDK6, CXCL5, TNFSF14, ADRB2, ZNF286A, TRAF4, ZNF135, NOD2, CCND2, TRIB2, CD22, CD5, KIR2DL1, CCL17, CCL1, SIGLEC1, RGS1, BACH2, PDK1, MAP3K13, HIC1, GPR65, TCL1A, BMX, GPR183, MMRN1, GPC4, KLRC3, FLT3LG, CD8B, ORC1, AQP9, ANKRD55, ADGRG3, SKAP1, GALR1, ABCB9, DIPK2B, HSPA6, APOL6, TNIP3, CLEC14A, KLRF1, NPAS1, RPL10L, APOL3, P2RY14, HAL, VWF, ZBTB10, CD68, RRP12, EDN1, PMCH, AZU1, SHANK3, SMPDL3B, TEK, IL12B, RYR1, ST6GALNAC4, MAN1A1, IL3, CCR2, CD1A, ZNF222, CCR3, CD33, NAALADL1, EPB41, CAVIN2, MARCO, ZAP70, MEFV, TIE1, SHE, CCL8, SP140, PLCH2, TAGLN, CREB5, IL7, ALOX15, MAP4K1, ARRB1, P2RY2, CTLA4, CD1C

Column: 40001_2023_1221_MOESM8_ESM.xlsx-Sheet1-ID
Caption: investigated. Consequently, all of them were significantly linked with ccRCC patients’ OS (Additional file **8**)  Additional file 8: Table S7. Univariate Cox regression results of 95 cuproptosis-related genes
Genes (92): FREM2, TMEM174, COL4A4, AIF1L, VIL1, TMEM252, PLS1, NR3C2, SLC10A2, HRH2, ENPP5, DSG2, SLC13A1, PAIP2B, SLC6A19, MYL3, LRRC19, RRAGD, CLIC5, SLC22A12, KIF21A, ENAM, KL, GPAT3, CYP4A11, ESRRG, LBP, ALDH6A1, RNF152, LIN7A, ACADM, CLCN5, SOX6, OGDHL, ACE2, NCR3LG1, SLC16A12, MYO5B, ANK3, COBL, GAREM1, PCCA, SCD5, TOX3, ALDH1L1, ATP6V1A, FNIP2, ZNF385B, OXCT1, SOWAHB, DDIT4L, ACAT1, PCK1, CMTM4, HAO2, PANK1, HOOK1, NCOA7, CDS1, PTPN3, CYFIP2, ACSS3, FLRT3, C1orf210, LRP2, MAP7, PAQR5, ABCC4, OCLN, SLC27A2, WDR72, ACADSB, PPARGC1A, SLC5A8, PEG10, TMEM72, ELOVL7, SPX, ACSL1, DSP, PRKAA2, SAA1, HMGCS2, TBC1D14, NPR3, SULT1C4, PBX1, NNT, SLPI, SORL1, TMEM171, PKHD1
